Paper: PMC4235160
Gene lists read by software from the paper's tables and supplementary files (Rummagene). Names were converted to human gene symbols, whatever the organism studied; row order is not kept.

Column: v1.xml-Table_2-Unnamed_1
Genes (39): CCL20, ISG20, CXCL2, NFKB2, TICAM2, IRF7, IFI16, RSAD2, NFIB, CD40, NFKBIA, ISG15, IL1A, CFB, IL18R1, IFIH1, IL18, CCL5, CD44, CD3G, CXCL10, CX3CL1, MX1, CXCL6, CXCL8, IL6, PTX3, NFKBIZ, IFI44, CD47, VCAM1, CD83, IL36A, CDC42EP2, CCL2, OAS2, IRF1, NFIA, IL1RN

Column: v1.xml-Table_3-Gene_symbol
Genes (22): CXCL12, ICOSLG, CCL19, TLR4, CD36, TGFBR3, TOX, MX1, TNFRSF21, TLR3, IL36A, CXCL10, CXCL2, SST, IGSF1, CXCL11, CD55, OAS2, PPARG, CCL5, IL1RN, CASP1

Column: v1.xml-Table_4-Gene_symbol
Genes (26): MX1, TIPE3, IL1RN, SST, IL6, TLR3, PPARGC1A, IL36A, CD8A, TLR4, OAS2, CXCL12, TNFRSF21, PPARG, S100A2, CCL11, CD40, IFNAR2, S100A12, CXCL11, CCL2, CCL19, IFITM3, CCL20, CXCL8, TLR2
